Paper: PMC10290702 (part 4 of 4)
Source: Rummagene, which extracts columns of genes from supplementary tables. Genes are given as human symbols even where the study used another organism, and not in the table's order.

Column: 41467_2023_39420_MOESM7_ESM.xlsx-filtered-names
Caption: found a significant and consistent deviation of pseudotime developmental trajectories from 3 wk to 3.**5**  Supplementary Data 5
Genes (1564): ARHGAP32 SIX1 EEF1A1 PMP2 ARHGAP33 MTR ATP2B4 ZC4H2 RANBP9 USP9X NECTIN1 LMO4 SEMA3A FZD2 FLNB PIAS2 AFDN SNX3 MYH10 HYCC1 HOMER1 ARL3 MAPK3 NAP1L4 GAB2 GOLGA4 EPS8 KDM2A ARC PRKCB CAMK2G NCAM2 CKAP5 CCSAP FARP2 MYEF2 DPYSL4 TAOK3 PRDM12 LRP6 MTURN CLTC SCRG1 SRRM4 PCDH15 DLX5 AKAP9 WDR1 ADAM10 COPA SRI DCTN1 LZTS1 PCDH8 AHCYL2 ANXA2 TERF2 ARPC3 ATP6V0D1 ZMYND8 FARP1 HS6ST1 PTPRM ASS1 BAALC SHOX2 PIK3CA RAB1A ZNF609 ITSN1 SUMO1 CAPN2 GABRA3 FAT3 EPHA7 FEZ2 PTPRZ1 PCSK1 FUOM LRIG2 EOMES CYB5D2 SF3A2 PAM FBXW11 EGFR TWF1 XRN2 MAGOHB DIAPH1 MAGI2 OLFM1 MAP1A CAV1 SHISA6 SERPINI1 YAP1 CIB2 EEF1A2 PITPNA AHI1 CREB3 ANK3 KIF1B SH3GL1 ADGRL2 WNT8B KIDINS220 PPFIA2 CAMK1D RIMS1 GPC1 IRX4 ADAM17 NUMB NIN CLIP2 HES1 WASL CYTH2 RAC3 SIPA1L1 NRCAM RAB35 OPHN1 IER2 ITM2C NCKAP1 SLA GRM2 CXCR4 JPH4 BTG2 KCND3 EVL RACGAP1 ELK1 PLAG1 KRAS PAQR3 FZD10 CRKL NEFL MECP2 GLI3 ABI2 COPS2 CAPZB CALM2 FAM107A BCHE ACO2 SNAPIN ACSL4 ITGB1 MIB1 PTPRF BTBD1 STMN2 CAMSAP2 SDK1 KDM4C AP1S1 NRP1 SNAP91 SMAD4 IRX5 CALB1 RGS14 KDM4A CFL1 EZR FUT9 SYT7 HEY2 CRHBP SBF2 HMGB1 SPTAN1 CETN2 TCF3 SNCB NAV3 PRDM8 CSNK1D POU3F2 DLG2 NMNAT2 CDON PTGES3 GRIK2 DTNA SPG11 SOX2 LRRTM2 SLC23A2 GSTP1 TBCC IRX3 TNFRSF1A MYO9A CNTN6 CCDC88A TRIP11 ARHGEF7 TFAP2C DPYSL3 CANX LDLR SPTBN2 SEMA3C TUFM DCLK2 RAB13 CDK16 FAM168B PRRX1 RYK PCLO CNTN2 CDH13 TCF7L2 CDH8 ALMS1 PLXND1 THRB DNAJB11 GNAO1 NDN EMX2 SYNGAP1 BCL6 UGCG USP33 MME SOX9 PTN STAU1 GNAS MT3 ROGDI TRIM67 SEZ6L2 GRIP2 KIF4A FAT4 IFT140 SYN2 NGFR NLRP1 STMN4 SFRP2 PDLIM5 SLC3A2 TET1 RORA VSIG10 DHFR SNW1 DCLK1 ABHD17A IRS2 UBB ZNF521 PSAP RAPGEF1 EFHD1 AKAP5 SHANK2 RBM3 TXN2 IFT52 ARID1B GABBR2 ACTR2 ZSWIM8 MYO1D TUBB4B MYCN CNIH2 FRS2 CNKSR2 CAPRIN1 VTI1B RBM8A SLC38A2 HPCA PDPK1 IREB2 SCYL2 RGS17 PEX5L ZCCHC24 LRP4 GABRA1 GLRX5 MAP2 ENPP2 WNT3 DYNC1I1 SLITRK5 CRMP1 APOE FOXP1 UBA6 EEF2 VAX2 NTM SMARCE1 PBX1 DUSP15 OLFM3 ABHD12 ROCK2 FKBP4 PLK3 CASK DDR1 TNFRSF12A GAS7 URI1 IFRD1 G3BP1 SEMA6D GRIA2 PRKCI LDHB ADD1 MYCL GSN NMU FCHSD2 GNB1 UNC13B MAX AGFG1 KALRN KIFAP3 CACNA1E GRM5 GLRX3 NAPG CUX2 ARHGAP35 SUN2 BRSK1 DYRK1A CHRDL1 PEX13 ZC3H14 ANKRD27 STXBP5 PMP22 C12orf57 RPGRIP1L VCAM1 GPRASP3 GABRG2 TOR1A MMP24 KIF3C SRRT ATXN2 GRM1 PDHA1 TRIM9 GPM6A GRIA1 ROBO2 GSTO1 FZD1 KLHL1 BIN1 GDF7 KIF3A DLX2 NEUROD1 SNX14 ATP2B1 GJA1 VAMP3 ADM DICER1 EHD1 TMEM98 CBL DLG5 CDH1 NPY COMT RGS7BP PRDX1 ULK2 ATXN1 NEDD4 FGFR1 EFNB3 IST1 LIG4 ACTL6B ADNP GNB4 ONECUT2 TSC1 CLN5 PICALM BCL11A INSM1 RNF10 LRP12 CBFA2T2 DLGAP4 CALY STX4 PLXNB2 DYNC2H1 ARHGEF10 ACTN1 GRK2 CDH2 ADRA2A CPLX2 PTK7 PFN2 LLPH CYFIP1 ABHD17C STAT1 GRN NRP2 CALR NDFIP1 PLPPR4 ABI1 ZDHHC5 RGMA ACTN4 VEZT NFE2L1 SLIT1 KLHL14 TOP2B UNC5B RUFY3 CDK6 NEDD4L CTNND1 PTPRA IGSF8 QKI GNAQ SST BSG SYT4 MYO5A ACTR10 SCLT1 FOXD1 TBCD RAP1A MICAL1 RAB8A CALB2 SYT11 TFAP2A DBI DLGAP2 ABR POMGNT2 ADCY2 SOX4 PARD3 KIF5B SLC1A2 LRP1 ARHGEF2 ETV1 BLVRB EXOC6 PTPRG HCN3 LIFR ARL8B PCM1 RBFOX2 GNG3 FRY SNX18 TGIF2 DENND5A LTBP1 PPP3CB PCP4 ENDOG BAG5 NTN1 ID2 GFRA1 NECAB2 GLUL DIXDC1 NREP AP3D1 LEF1 NQO1 NRBP2 RELA RRN3 TIMP2 ID1 PARD6A ID3 STMN3 SS18L2 DGKI DPYSL2 MYLIP SPART PSMC2 SMARCA4 SLC1A1 MACF1 AUTS2 GRIN2B PRRT2 HMG20A ABL1 ERBB2 TMEM50A IRX1 TRAPPC9 ISL1 THY1 FLRT2 FBXO38 NRN1 PDZD2 FSCN1 MYRIP TMEM108 GRIA4 VSTM2L MAP3K13 ITGA4 WNT11 RAB5A STRN3 TPPP OLIG3 GDI2 CTNNA1 TCP1 GRB10 PDE10A B3GNT2 NSF MAP1B ITGA6 CSMD3 NTRK2 LGR4 EIF5A NCOA2 RACK1 ZMIZ1 KCNIP4 HES5 AHCY CNR1 SLC6A1 EXOC4 TTL MAP7 CSK RAB11A SRD5A1 CDK5RAP2 PURA SATB2 FLRT3 OTX2 TAC1 NGRN PPIA ATP8A2 FZD3 SKIL WNT7A TXNRD1 ROBO3 SCN8A CTTNBP2 ATP1B2 TWF2 CDC42 VAPA IGF1R TMOD2 YBX1 LIN28A SACS TCF4 BCR VANGL2 ASAP1 SLC12A5 SLIT3 CYFIP2 DAB1 ZEB1 MAPK8IP3 CHAC1 PSD ERO1A ALCAM HIPK1 C9orf72 POU3F4 BCL11B SERPINE2 BRD1 SMARCA1 GPRC5B IGSF10 SALL1 MOB2 VAMP2 GSX1 RIC3 TGIF1 NRG3 GDI1 ETV4 ATP1A3 FAIM2 THOC2 KIAA1549 SYNE1 PPP5C LRP8 PPP1R2 GLI2 MAP9 ADGRG1 MAL2 PPFIA1 NDE1 GRB2 FABP7 PAFAH1B1 DNMT1 WNT4 EMX1 SUN1 EDNRB MTMR2 STK24 NCSTN VEGFD IKBKB VTI1A HIPK2 TENT2 NCAM1 BASP1 ABAT NRXN3 HEY1 FZD8 EPHA4 ABLIM1 BLOC1S1 UCHL1 FUS TRIM3 OPRK1 ARL8A CPEB4 HDAC2 PYGB B2M ANK2 ADGRL1 VEGFA RALBP1 TANC2 ZNF385A CAMK2D FZD7 CUX1 RNF6 MYO5B ETV5 CCT5 PDE1C NSG2 MDGA1 SYT5 NSG1 RGS12 RAC1 PRSS12 RAPGEF2 CST3 IL33 PMM1 BBS2 CCDC66 SECISBP2 CIB1 FYN PAX3 MAPK10 GFRA2 NEO1 GIPC1 SLC2A3 RAB21 SOX3 SPAST TPGS1 CEND1 NR2E1 ARPC2 SEMA6C EXOC8 PDE9A PRDX2 FKBP1A PLXNC1 SSTR2 SPAG9 STRAP DCX RIPOR2 GRM3 FGFR3 EPHA2 NEK3 NSUN5 TENM2 STRN4 MARK4 GAD2 SEMA5A DYNC1I2 SOX8 SOCS2 NR4A2 TRAPPC4 TUBA1B UTRN GABRB1 NYAP2 METRN IFT27 SLC9A6 NKX2-2 SV2A SOX11 BOC ADGRB3 GPM6B ADGRV1 STAU2 HNRNPK UNCX MAP2K2 MAPK8IP1 SOX6 SIRT1 PLPP3 PIK3R1 TRIO ZBTB18 SLC38A1 SHROOM2 ITPR3 EIF4A3 SYBU DACT1 PTEN NECTIN3 SFPQ TOX PRKACA RHEB PTK2 WLS DIP2A SYP CADM1 SUCLA2 NAPA GCHFR ILK NOTCH2 MYT1L KIAA0319L HMGB2 IQGAP1 PROM1 UNC13A EZH2 EDN3 CDK5RAP3 MDK CLSTN1 MGLL EPHB2 NDEL1 ZNF804A CAMK2N1 PAX2 CNTN3 PCNT ARK2C NOTCH1 GOT2 BRSK2 CDK5R1 PRKCZ CD9 PAK2 ARX PRPH ELFN1 MARK3 CNN3 BRINP1 PDCD6IP PTBP2 APBB2 LMX1B HPRT1 TPM3 MOB4 GRIA3 MPDZ S100B FGF2 RDH11 ALS2 IFT57 BTBD2 FLOT1 DNAJB1 ACOT7 RNF19A ASCL1 ELOVL5 CIT PBX3 RB1 SLC6A6 FBXO45 CALD1 DAXX CDC20 PTPRN2 RGS10 RNF40 CELSR2 NUMA1 CACNA1D CASP3 SRGAP2C CACYBP CCNG1 MDH1 EEF2K NR2F2 CARM1 GPRIN3 AAK1 ACTB FEZF2 BLOC1S6 SIAH2 KIT AP3M1 HES6 DYNC1H1 DIP2B WDR19 SLC12A6 FUBP1 XRCC2 SHC1 HNRNPR SLC16A7 OBSL1 BCAN XRN1 SLC4A8 MAP3K12 HSPA5 B4GAT1 CRCP CREB1 DRAXIN DLAT TMEM106B RSPO2 DAG1 CDH11 SGCE CCT3 NEUROG2 ANOS1 TTC3 NR2F6 ARPC5 BHLHE22 NIPBL TNIK RTN4 HMG20B AMPH RND2 RUNX2 RNF157 EED MESP1 EN2 SIRT2 IGHMBP2 FOXG1 GRIK3 DOCK7 ADGRL3 PHGDH GRK3 TGFBR1 DBNL PRMT5 CSNK1E ITPR2 HMGA2 JAM2 NEFM KPNA1 SNX1 NDRG1 BTBD8 RBPJ VASH2 PLP1 HNRNPU WNK1 NEUROD6 REST ECT2 GRID2 DPYSL5 LRRC7 PAX7 ANKS1B STIP1 LEMD2 POU4F1 KCNMA1 RMP64 AKAP7 GPHN RAP2A ORAI2 GRK4 CCT2 NFIB BARHL1 TBCE ZPR1 APBA2 PEX2 NAV1 CADM2 CTNNB1 ICA1 PCDHB15 LAMA1 EFNA5 NBL1 VIM MPZ EXOC7 DMD LAMC1 RTN4RL2 LHX9 CACNA1A ADAM22 B4GALT5 SVBP PAX6 ACTG1 NRXN1 MFSD2A ASPM JAG1 TLX3 PAK1 FXR1 PARP6 PPM1A KLF7 NEUROD2 BTBD6 ADRA2C DDX6 CHN1 FAM161A RAB10 SH3GL2 APCDD1 STXBP1 KREMEN1 BNIP2 IL6ST CBLN1 INA MAPK6 SRR NFIX NAV2 WASHC5 XRCC6 CSPG5 SYAP1 DBN1 DMRTA2 HDAC9 MED1 PAWR UFL1 DLL1 ZFYVE27 WNT5A PRKAR2B CACNG4 TACC2 SERPINF1 HOOK3 SLC4A10 PHAX SFRP1 GNAI2 NFASC TBR1 NRG1 SPP1 PALM ABHD17B ANKS1A IDH3A GABRB3 GLRB PIK3CB ASIC1 ASTN1 RORB TSPAN2 PRR7 PLS3 NAP1L1 PLXNA4 ITSN2 TWIST1 DLL3 PIP5K1C TSGA10 SCN2A EGR2 ARHGAP44 ARFGEF1 OPCML NEXMIF HNRNPA3 CTNND2 METTL14 UBXN1 DLX1 RBFOX3 ARFGEF2 USP8 PTPN13 NF1 NBN TNR MKKS KCNC1 MDH2 EFNB1 BMPR1A SEMA6A SEMA4C ROCK1 CLSTN3 SIX3 GAB1 DCTN2 PRMT1 SETX PLCB1 PLCB4 MCRS1 SOX1 CDKN1C MPST BAG1 CRB2 CHD7 TPX2 LAMB1 SORBS2 PLCG1 ERCC6 DSCAML1 SLC1A4 MYO6 SDC2 CNTN4 CECR2 GBA2 BMP4 PPP2CA STX1A HNRNPA2B1 AP3B2 SLC1A3 NR3C1 LYAR LMTK2 KCNN3 IRX2 MACO1 KIF1A MTPN UNC5D GABRB2 ACSL3 NEUROG1 NELL2 BMPR1B UBE4B SEMA5B ANXA5 NAPB KLC1 NTNG1 KDM1A HERC1 PDIA3 GBX2 MAPKAPK5 RPS6KA5 EPHB6 SDCCAG8 NOTCH3 TUBB3 GPC2 LHX2 STRN SMARCD3 TCTN1 ARHGDIA PMM2 PPP2R5D PRKCSH PPP2R5B HEXA VCAN SPHK1 ZEB2 KHSRP AKR1B1 MAP6 CPNE1 FGF13 NR2F1 LRRC4C ZNF536 SYT1 SH3GL3 SLITRK2 NPTN PFN1 PIGT ASIC2 CYBA CAMK2B TKT IGF2BP1 EHMT2 IQCB1 NMB MDM2 UBE2I DNAAF4 ENAH SOX5 SCARB2 CREB3L2 ENC1 TENM1 BICDL1 NHERF2 CTNNA2 XBP1 CRK DSCAM PEBP1 EFNA3 SLC4A7 QDPR ATXN10 PTPRO LLGL1 EPHA3 SORCS2 PPP1R9A CPE LSM4 FOXO3 FKBP1B ISLR2 FOXB1 MINK1 ATAT1 ACTR3 TNFRSF21 PPT1 PCDH9 IL1RAPL1 SNAP25 CDC50A EXT1 MAP1S LAMC3 HDAC5 NFE2L2 DPP6 IKZF1 SLC8A1 ATP6AP2 CEP290 SOD1 BAIAP2 NEGR1 L1CAM TOP1 PPP2R1A CA2 LSM1 TTYH1 PPP1CC VGF SEZ6 STX3 KCNQ2 VASP TAGLN3 MAPK8IP2 MSN EIF4ENIF1 SS18L1 PRNP GOPC PRAG1 MAP4 ROBO1 RAPH1 LAMA2 ZIC2 AKAP12 KLHL24 APC MANF NEUROD4 XRCC5 JAK2 PLPPR5 ZSWIM6 DVL1 INPP5F ELAVL4 CDKL5 PREX2 RANBP1 NF2 PALMD PUM2 GABBR1 CPEB2 FSTL4 PTBP1 PRKG1 EFNB2 CACNG8 EPB41L3 NME1 EPHB1 DOK6 PPP2R3A RHOC AP2A1 DCC CEP250 CNGA3 GLRX ZDHHC17 KAT2B LDB1 IFT172 PTPRS ARF6 TBC1D23 HOMER3 TTC21B FLNA SIAH1 AP3M2 PSPH MAP2K4 SYNJ1 BLOC1S4 DVL3 NDRG2 BTBD3 WDR5 EEA1 MEIS1 TPBG WASF3 VLDLR DHX36 DST TUBA1A SRGAP2 LAMP1 CAPRIN2 TMEM237 CNTNAP2 ITGA2 PQBP1 EFHC1 SHTN1 IDH2 EPHA5 MAST1 LRP2 MDGA2 RAB3IP NAB1 MYO10 NHERF1 IFT20 SAMD4B CHRM3 DNER GIGYF2 GAK PPP3CA IMPA1 ADCY1 PLK2 YKT6 CAMSAP1 APPL2 ROR2 CACNG3 FRYL LRRC4 FXR2 RAB2A MEF2C DLG1 WNT7B CASC3 LAMA3 ADNP2 SIN3A POU3F1 SPEN WDFY3 EPHA8 FGFR2 UBE2V2 UBE3A NSMF PLXNA1 CUL4B TUBB2B AGRN CDH4 EXOC3 ST8SIA2 GAS6 LGALS1 CLSTN2 TMEFF1 TCF12 SH3RF1 PALLD PAK3 ATP2B2 NLGN1 BMAL1 SORL1 SLC25A27 TUBB4A PDLIM4 AP3S1 ATF5 CKB CRABP2 CELF1 TRIOBP BRAF S1PR1 HECW1 PCMT1 TIAM2 BBS7 SNCAIP ERCC3 SCN3A CFLAR MAPK1 ARF4 SLC12A2 LINGO1 SEC24B POSTN TUBGCP2 ANXA1 SORT1 SYT13 SCRT2 TSHZ3 PTPRJ CLASP2 SPOCK1 WDR36 BMP7 SHC3 RDX IQSEC1 SEMA6B LHX1 SOX21 ZFHX3 SLC25A3 HSP90AB1 DYNLL1 NDRG4 TNC RANGAP1 CEBPB COPG2 SLITRK4 TENM4 PIN1 NAPEPLD TRPM7 HDGFL3 ERC2 BARHL2 NCS1 VCL UNC5A DOCK4 CNTN1 RERE SNAP47 TUBB2A NCOA1 GOT1 PTCH1 PDE1A ABT1 LYPLA2 MMD GAD1 BACE2 GNB5 PRKAR1B PTPN9 MFSD8 MARK1 BPTF COL3A1 FOS CHD5 SNCG PTPRD SPTBN1 KCNQ3 VHL MTCH1 TENM3 BMPR2 PREX1 ARF1 EPHA6 SOS1 SLC17A7 RAB39B GPRIN1 KIF21B WRN RRM1 SEZ6L IFNGR1 SYNE2 PGRMC1 COL25A1 MMP2 ID4 GTF2I GAP43 EML1 CHL1 SDC3 DOK5 JAM3 KIF3B S100A6 UBC GAS1 MAP4K4 EN1 FN1 NGEF GRIPAP1 STMN1 TAOK1 DMWD UGDH SLC8A2 CNRIP1 PDLIM7 PRTG WEE1 GDF11 HDAC1 NKX6-1 STX1B ATP1A1 GABRA2 ELP3 NTRK3 PTPN11 TTLL7 ACTR1A MYCBP2 SUZ12 KIF5A PDE1B CLCN3 PLXNA2 RALA FBXO2 PCSK2

Column: 41467_2023_39420_MOESM9_ESM.xlsx-splicing_factors_d100-names
Caption: KHDRBSs in both the donor and engineered deletion contexts at 3.5 mo (Supplementary Data **7**)  Supplementary Data 7
Genes (31): FBXW11 NOVA1 SRRM2 U2AF2 KHDRBS3 RBFOX1 SF1 ELAVL4 KHDRBS2 ELAVL2 SRRM4 ELAVL1 NOVA2 CREBBP FBXW7 RBFOX3 FBXW9 PTBP2 PTBP3 FBXW2 ELAVL3 KHDRBS1 SRRM3 UBFD1 RBFOX2 EP300 FBXW5 MBNL2 SRRM1 MBNL1 RNPS1

Column: 41467_2023_39420_MOESM10_ESM.xlsx-donor_padj_0_05-gene_id
Caption: expressed with an overall downregulation pattern in iNs with NRXN1 deletion (Fig. 4a). Using RSEM4**8**  Supplementary Data 8
Genes (149): ANKRD36B DHX40 TSC2 TAPBP KMT2B CPVL PCDHB16 DERL2 DOCK7 ACVR1 TSLIG3A PARP2 ITPA AHI1 NUBPL NTRK2 DUS1L CHD2 NPM1 MTO1 CALM3 ANAPC5 CDC42 BBS2 DRC8 SIK1 DDX3X RAC1 IFI27 GAL3ST1 TOR3A RUSC1 NIBAN3 FAABTP ASAH1 UFD1 LRRK1 CLDND1 SLC18A1 CTSA CTSL ZNF23 IMPDH1 GSTM5 ZNF667 EWSR1 RPS24 KLHL24 NSDHL SP140L TBX1 PIK3CD RAB18 PAQR6 ITPR1 SELENOF RNPS1 LIG1 VPS53 ZFYVE26 BBS7 DUS3L PLCB4 OTOA TMEM132C ATXN10 SMARCA4 NAIP FAM177A1 DCLRE1C VRK1 GALNS PRKD2 TTI2 LMNA NRXN1 MRPL52 BANF1 NFKB2 TAF15 NPLOC4 USP22 GCH1 NFE2L2 CTSS KALRN PSEN2 GFAP INTS11 SPMIP6 NDUFS2 ATXN2 TTC14 CHD4 MTCH1 MOK ACADM NFIA SLCO1B3 SCAPER IQCE GGA3 DTL ETFA HSF4 DHX36 ALG5 EDEM1 BCR STXBP1 OSCAR ZFYVE19 AP2A2 SH2D3C RPL13 UBXN6 EIF3E STAMBP AP1S2 ZWILCH DLAT CSRNP3 ANGPTL4 MACROH2A1 NPHP4 HLA-DRB1 GNB2 FDFT1 PRKRA CRYZL1 RAP1B SCN1A METTL5 KRT8 RPL6 GAB1 HMOX2 NNAT OGFOD2 TMEM106B RASSF1 LARGE1 SLC67A1 STX10 ATG9A RPSA KIF13B PJVK EFL1

Column: 41467_2023_39420_MOESM10_ESM.xlsx-donor_padj_0_05-gene_symbol
Caption: expressed with an overall downregulation pattern in iNs with NRXN1 deletion (Fig. 4a). Using RSEM4**8**  Supplementary Data 8
Genes (150): SMARCA4 EWSR1 NFIA NPM1 RPL13 USP22 NAIP DOCK7 BBS7 NPLOC4 PJVK ITPA GAB1 DUS3L VRK1 NRXN1 ETFA PSEN2 DERL2 RPS24 DTL IMPDH1 RUSC1 MTO1 RASSF1 NUBPL RAB18 CHD2 RAP1B RPL6 TAF15 CTSA DDX3X DLAT BANF1 CRYZL1 ZNF667 NSDHL ASAH1 PRKRA BBS2 EDEM1 VPS53 ACVR1 SCAPER ZNF23 HMOX2 MOK CTSL ITPR1 NPHP4 UFD1 LIG1 SP140L ATXN2 PRKD2 CALM3 FAABTP MRPL52 CSRNP3 AHI1 NNAT GAL3ST1 STX10 ACADM STXBP1 CTSS DCLRE1C TBX1 UBXN6 CLDND1 KIF13B EIF3E GALNS ANAPC5 SCN1A GFAP HLA-DRB1 FDFT1 NTRK2 ATG9A ATXN10 CHD4 HSF4 LMNA OGFOD2 AP1S2 TSLIG3A LRRK1 KALRN TTI2 ANGPTL4 GNB2 TSC2 PAQR6 EFL1 SLCO1B3 IFI27 KMT2B METTL5 STAMBP RPSA PARP2 RAC1 SLC18A1 ALG5 SELENOF IQCE OTOA SLC67A1 PCDHB16 DHX36 ZFYVE19 FAM177A1 OSCAR ZFYVE26 GSTM5 TMEM132C ANKRD36B BCR ZWILCH NIBAN3 TMEM106B CPVL NFE2L2 INTS11 MTCH1 TTC14 TAPBP PIK3CD LARGE1 CDC42 SH2D3C MACROH2A1 DHX40 NDUFS2 GGA3 KLHL24 SIK1 AP2A2 PLCB4 DUS1L DRC8 TBCE SPMIP6 NFKB2 KRT8 TOR3A GCH1 RNPS1

Column: 41467_2023_39420_MOESM10_ESM.xlsx-donor_SYNGO-your_genelist_input; 41467_2023_39420_MOESM10_ESM.xlsx-donor_SYNGO-gene_hgnc_id; 41467_2023_39420_MOESM10_ESM.xlsx-donor_SYNGO-gene_symbol
Caption: expressed with an overall downregulation pattern in iNs with NRXN1 deletion (Fig. 4a). Using RSEM4**8**  Supplementary Data 8
Genes (26): NTRK2 CDC42 STXBP1 ITPR1 KALRN NRXN1 TSC2 RPS24 EIF3E RAP1B SLC18A1 PSEN2 RAC1 CACNA1A RAB18 RPL6 RPSA ATG9A HNRNPU PLCB4 CHD4 AP1S2 DOCK7 BCR RPL13 SCN1A

Column: 41467_2023_39420_MOESM10_ESM.xlsx-eng_padj_0_05-gene_id; 41467_2023_39420_MOESM10_ESM.xlsx-eng_padj_0_05-gene_symbol
Caption: expressed with an overall downregulation pattern in iNs with NRXN1 deletion (Fig. 4a). Using RSEM4**8**  Supplementary Data 8
Genes (167): ZFP64 STAT5A SLC25A14 COQ8B RBFOX1 AKAP8L ACTN1 SYNE2 MRPS25 RPL23A TIPARP YY1AP1 POMGNT1 VPS45 SUPT6H PNPLA6 ERP44 UBE2J2 DYNC1H1 IFT56 ERBIN NECAP1 AGL UBAP2 TSKU CRAT GRM5 SMC1A TWF1 LIG4 PHF20L1 CCDC88A DHX36 NBN EIF3B TUBGCP2 NARS2 CTSF PISD AKT1 MVK CMIP CTNND1 PSEN1 NDUFA10 DMPK HM13 NR3C2 DIAPH1 FRMD6 TMEM121 PLCH1 OSBPL2 NADK2 FGF5 G3BP2 GTF2F1 SLBP IGF2BP2 HDAC6 LRSAM1 MAPT RARS2 MCCC2 UCK1 MCM4 MAFG BSCL2 HEXA ZNF415 COL20A1 RPLP0 GDAP1 TBC1D20 CEP41 PHIP PXK GCLC DNAJC7 PRICKLE1 ESRRA CYRIB CSDE1 ALDH7A1 IK NUP88 GHITM VPS13C KLF11 HIVEP3 CLBA1 INF2 TAB2 TSEN2 MAP3K13 SMARCD2 ZNF211 ASAP1 SNX10 RIF1 SEPTIN9 MAVS TCF7L2 ACACA RBM34 CLCC1 SLC24A1 PWWP3A LMNB1 MLST8 DEDD2 USP9Y DDB1 IL6ST NUCLEOLIN SMCHD1 MAP3K3 COL13A1 ZNF138 SLC29A3 ACBD5 SATB1 CHD4 POMT1 NRXN1 HGS IFNAR2 FIG4 ZNF195 ATCAY ELAPOR1 PTPRN PSMC2 STAMBP NLGN3 PRKAR1B ACO1 NCAPD3 USP7 ACIN1 FLNC OPA1 MYO5A METTL8 INSIG1 KRIT1 ELP3 AHI1 ST3GAL5 MAPKAP1 YES1 SCFD2 GORAB PBX3 SKIC3 NACA KLC2 NPR2 PAICS TCEA2 ATP7B RAB3GAP1 POU2F1 ATP1B3 PDIA3 SLC4A1AP LRP8

Column: 41467_2023_39420_MOESM10_ESM.xlsx-eng_SYNGO-your_genelist_input; 41467_2023_39420_MOESM10_ESM.xlsx-eng_SYNGO-gene_hgnc_id; 41467_2023_39420_MOESM10_ESM.xlsx-eng_SYNGO-gene_symbol
Caption: expressed with an overall downregulation pattern in iNs with NRXN1 deletion (Fig. 4a). Using RSEM4**8**  Supplementary Data 8
Genes (20): PSEN1 RPLP0 NR3C2 YES1 CHD4 RPL23A NECAP1 ASAP1 GRM5 ACTN1 EIF3B DIAPH1 NRXN1 NLGN3 CTNND1 AKT1 ERBIN VPS45 PRKAR1B MYO5A

Column: 41467_2023_39420_MOESM12_ESM.xlsx-donor-overlap_genes
Caption: presence of many more disease-associated DEGs in the donor vs. engineered deletions (Supplementary Data **10**)  Supplementary Data 10
Genes (551): FADS2 HLA-A RNGTT YPEL3 SRPK2 PUS7 SART1 NIBAN1 SMARCC1 TNKS ST3GAL3 TSGA10 RCE1 IFT57 POGZ PPP2R3A DHX30 RHOA FADS1 INA DYNC1I2 PPP4C CCS PTK7 ASH2L ATF4 SGTA ZNF595 MEGF10 PTBP2 SLC39A3 KMT2A SGSM2 HDAC5 KCTD13 TMEM94 PLCG1 NCAN BTN2A1 SDK1 RPS19BP1 TENM2 AP3B2 PACS1 ZMAT2 SIRT1 SEC13 NT5DC2 ATP1A3 ARB2A IQGAP1 PRDX6 TRIM27 FAM120A KDM4A ANP32E XPNPEP1 DNAJA3 PHF2 GPC6 YLPM1 FGFR1 SRSF4 HSPE1 AGO3 HAUS2 NXPH4 INPP4B RTN1 HLA-B MAN2A2 STAU1 RBMS3 HIVEP3 PPP2R2B ADD3 FCF1 OSBPL10 SLC30A9 MRPS7 RANGAP1 FXR1 ZNF184 SALL1 ZFYVE21 TCAIM PANK4 KANSL3 NRG1 SDHAF1 RTKN2 MAK16 H2AC15 PLCL1 MMP16 LSM1 LRRC4 EN1 ZNF804A BEND4 MAPK3 SCAI RABGAP1L CACYBP CELF4 HSDL2 ARHGEF7 PTPRS SYNE2 SLC66A2 MTMR9 CDK2AP1 RNF111 DNAJC12 EXOC4 SMIM15 MTRFR PCDHA10 DIAPH3 CA14 PRSS35 CNNM2 PSMA4 SPTBN2 PLPP5 EVA1C MSI2 PCDH9 PPP2R2A EPHB2 HDDC3 LRRC1 LRP1 TRAF3 TRIM44 GABBR1 ZNF589 MDK SPC24 GIGYF2 VASN NDUFA13 ZNF445 PEG10 YIF1A ZBTB34 USP33 EP400 R3HDM2 CDIPT SF3B1 PPID TRA2A ZFHX4 NOLC1 PUS1 COA8 UQCC5 CD47 ATP2A2 H1-5 KLF10 RAB3B MRPL33 CRTAP DDX18 ZSCAN26 LTBP3 PET100 H2AC17 MIER1 CLCN3 DNAJC19 ANKRD44 VAPA MOB4 WHR1 IREB2 ABT1 SPPL3 SLTM MSRA FEN1 FOXO3 BDH2 KDM3A FTH1 BCL7A DIRAS1 EMX1 GMIP ZNF718 EPB41 PDE7A PAPPA ANK3 ZDHHC21 BORCS7 ATXN3 ZHX3 RAI1 MLST8 FRY ERBB4 H2AC13 CKAP5 NEGR1 SLC4A1AP C2orf69 CNTN4 LRP1B CHMP4A HIRIP3 POM121 MACROD2 LDB1 THOC7 SRR ITPR3 VPS45 GRB2 SLC25A12 HARS2 GNL3 PSMB2 CLIP3 MDFIC ZNF441 BMERB1 PGBD1 ADGRL2 FANCL ABTB3 RBM25 NMRAL1 MIEF1 SBNO1 SORBS3 ATXN7L3 SPRY2 DLX1 WDR73 PEX10 DGKI H2BC15 SSBP2 ETFDH NT5C2 DNAJB4 SORCS3 PTPRF UBTF BCL2L12 SF3B2 CIART MYO5A TYW5 RAB26 HTT SNAP91 CSMD1 ENPP4 PSD3 AP3B1 METTL9 CLU SDC2 AGO4 H3C11 CAMKK2 RC3H1 PAX6 ADAM12 TSR1 ABCB9 CDK14 SOX6 NEDD8 CNIH2 LRRTM4 BAX BAD TAOK3 YWHAE BANF1 PTBP3 AGO1 CACNB2 ADPRS PTN ASCC3 CLSPN FOXP1 PPP1R13B CDIP1 SHANK2 ZNF536 MICU3 ZDHHC2 KLF6 IRF3 FUT9 H2AC16 GRID2 NISCH NEK4 ANKS1B DSCAM UBE2D3 LRFN5 PKD1 LSM12 ZKSCAN8 SEZ6L2 BRMS1 SPECC1 MSL2 MAGI2 MAN2A1 SAMD5 C1orf216 OPCML HSPD1 HS6ST3 LRRC57 REEP3 GRAMD1B FSTL5 GRM3 RFTN2 HAT1 SLC4A10 SFXN5 SMG6 CHMP3 FUBP1 LDLR ZDHHC5 CTNND1 TMEM158 C5orf15 KLHL29 KLC1 CUL3 BAG5 APH1A FTL CHD6 SREBF1 AKT3 EP300 DUSP26 TBCB SND1 SELENOH RAB1B SGCE H2BC17 CASD1 CPSF2 PRKG1 ATG13 TMEM178B LRFN4 PSEN1 EGR1 RSRC1 MAIP1 FH KIF15 ZNF322 FJX1 C11orf87 GGA3 FAM120AOS ZNF197 PLEKHO1 SEC11A DPYD BRAF H3C12 ASIC2 ACVR1B MAP4 MAN1A2 CENPL CCDC93 NOS1AP CISD2 PCNX1 LUZP2 TMEM161B UBE2H CSPG5 ANKRD30B SLC9B2 PDE1C TOP1 BCL11A VDAC1 RERE EPN2 SYT13 COQ10B CTTNBP2 ADCY2 ARL6IP4 DDHD2 TCF4 GPN1 RAPGEF2 MPHOSPH9 HMOX2 GFER PRDM4 DNPH1 TRMT10C ASPHD1 FANCI SDCCAG8 TMEM42 NSD3 GLT8D1 C1orf54 ZCCHC7 H2BC13 MFAP4 ZSWIM6 MAD1L1 CKB NEK1 ELAPOR2 NCK1 NRIP1 UNC45A KMT5A CUEDC2 CNOT7 SERPING1 NDUFA2 ZBTB37 RFXANK BNIP3L ZNF501 CAPNS1 RPS17 STAG1 TMX2 HERC4 MLXIP BCHE ARHGEF26 TMEM219 FBXL15 CACNA2D1 DGKZ RPS2 TMEM258 PSD GMPR2 HACE1 THSD7A ELAVL2 MGAT4C ASXL3 PPP6C OTX2 FADS3 NGEF LNPEP EXT1 PRMT1 NRBF2 GINM1 TMEM106B KMT2E ZNF660 RBFOX1 GPM6A KIAA0319L ZNF35 MAP9 STK4 SH3RF1 SUPT7L SEMA6D SHMT2 IK PCNP JMJD1C CELF2 HSPA9 DCC USP3 ZBTB43 NDUFB1 YTHDF2 PBRM1 GATAD2A SP4 AUTS2 PCDH17 CACNA1E MINDY2 RALGPS1 SCN2A ANKRD45 BAZ2B ETF1 ELAVL4 DHX36 G6PC3 MEF2C CSRNP3 BABAM2 NMB LIN28B ATP2B2 SCAND3 SNRPF SPCS1 FNIP2 POLR2I GLDC SOX5 MED19 H3C10 MARK3 PCLO PARP11 GBF1 GRM5 VPS41 SCAF1 RER1 UBE2M IGF2BP3 KIAA1143 ZNF638 SGIP1 ZFYVE1 TOP6BL INSIG2 CDH13 CDC25A MRPS33 EFHD1 RBX1 RPS6KL1 PGP PWP1

Column: 41467_2023_39420_MOESM12_ESM.xlsx-engineered-overlap_genes
Caption: presence of many more disease-associated DEGs in the donor vs. engineered deletions (Supplementary Data **10**)  Supplementary Data 10
Genes (292): ZSCAN26 MRPS33 SYT13 FUBP1 DCC ELAVL4 EP300 ATP2A2 ZNF804A SGTA SF3B2 CHMP3 PDE4B PLPP5 UBE2D3 POM121 ZSCAN9 PDE7A STAG1 ADPRS SYNE2 DHX36 HAT1 KMT5A PSMB2 PCDH17 ZCCHC7 YLPM1 SLC39A3 CELF4 SOX6 ARB2A MAP4 HSPE1 TRIM44 MOB4 SND1 PBRM1 GRB2 FH HS6ST3 NCAN FBXL15 ZNF638 IK HLA-A ZFHX4 IRF3 PPP2R2B HARS1 PCNP ZNF536 NOSIP HSPA9 KMT2A NDUFA13 IREB2 AKT3 LRRTM4 EGR1 ZNF660 ZBTB43 ARL6IP4 ASPHD1 FGFR1 CKAP5 RNGTT CAPNS1 TMEM258 PWP1 RPS19BP1 SMARCC1 MRPL33 MLXIP ANKS1B MAN1A2 MED19 ZDHHC21 SLC32A1 PTBP3 IGF2BP3 MYO5A GALNT10 FOXO3 RABGAP1L HSDL2 PCDH9 PARP11 SDCCAG8 G6PC3 ZNF197 CHMP4A BNIP3L CD47 AGO3 THSD7A FJX1 UBTF HIVEP3 SEMA6D IFT57 KMT2E TMEM219 ZNF35 RTN1 LSM12 PGP SCAF1 TNKS CHD6 CELF2 SIRT1 ANP32E DHX30 ENPP5 APH1A MARK3 NXPH4 DPF3 CLCN3 YTHDF2 FXR1 PSD NEGR1 SPC24 RHOA CTNND1 NOLC1 THOC7 PSMA4 PTBP2 RBX1 MGAT4C PPP6C HMOX2 SLC4A10 DGKZ SSBP2 ZSWIM6 SRSF4 CLIP3 C1orf216 CDK14 POLR2I FOXP1 ZMAT2 PET100 ZNF322 MEF2C FANCL BAX ADGRL2 NDUFA2 SBNO1 MINDY2 MRPS14 SEC13 CACYBP HLA-B HERC4 SLC66A2 BMERB1 GPM6A EPN2 VDAC1 DNAJC19 SPECC1 FTH1 NRBF2 SOX5 TENM2 DDX18 PRDX6 CLU JMJD1C DNAJB4 CA14 HSPD1 CCS UBE2M FADS1 USP3 PPP4C SPPL3 SMIM15 SF3B1 RERE MSRA PTPRF BRMS1 C1orf54 TRMT10C TBCB RPS6KL1 MDK AP3B1 SHANK2 BCL7A CSRNP3 RPS17 MRPS7 PCLO CACNA2D1 UBE2H ANK3 CKB SPRY2 EPHB2 METTL9 SLTM ERBB4 NOS1AP SEZ6L2 PSMD6 TCAIM NEDD8 AGO1 USP33 BCHE KLF6 MAGI2 KDM3A NEK1 ZC3H7B YWHAE TRIM27 LRP1B CNOT7 TRA2A TMEM106B SALL1 FSTL5 TLCD3B SPCS1 ARHGEF7 CSPG5 GNL3 CNIH2 COQ10B ATP1A3 TMEM178B INA PRMT1 SLC4A1AP BAZ2B SELENOH RER1 BANF1 COA8 ATF4 EPB41 PAX6 PPP2R2A MAP9 AUTS2 CUL3 PCNX1 CISD2 PLEKHO1 TOP1 CUEDC2 NRIP1 SDC2 LRP1 DLX1 DYNC1I2 ELAVL2 R3HDM2 BORCS7 FNIP2 PPID SNRPF POGZ NDUFB1 MEGF10 TCF4 SP4 LSM1 BCL11A FADS2 MSI2 STAU1 RPS2 MIER1 FTL BAD NRGN INSIG2 PEG10 ASXL3 GRID2 PTN
